Paper: PMC12838680
Source: Rummagene, which extracts columns of genes from supplementary tables. Genes are given as human symbols even where the study used another organism, and not in the table's order.

Column: brainsci-16-00110.nxml-Table_1-Gene
Genes (6): GBA1 LRRK2 PINK1 PRKN SNCA VPS35
